Gene lists read by software from the paper's tables and supplementary files (Rummagene). Names were converted to human gene symbols, whatever the organism studied; row order is not kept.

Genes (836): ACSL5, ZNF503, SLC16A1, CD276, CLCA4, XRN1, PRSS8, ZPLD1, SERPINB1, TMBIM1, VPS35L, UGP2, SLCO4A1, IGFBP5, FNDC3A, PLXNA1, NDFIP2, TNS4, ARRB2, DDX60, RRAGD, DPP4, IRAK2, PI4K2B, NCALD, PDIA4, CARD6, AHNAK, IFNL1, TP63, SCD, CDH3, CCNA1, RASGRP3, CSRP2, BICDL1, ALDOA, PLEKHG3, ID2, ATP11C, TMEM92, IFNB1, ACTR3, THBS1, MXRA5, MUC21, SH3BP2, STON2, KCNN4, ALOX15B, EPB41L4A, NAV2, CASP10, SCML1, IBTK, DTX4, MAP3K5, EDARADD, SACK1H, WNT7A, NPTX2, HERC6, BBLN, FLI1, RSPO3, SLC2A1, PDE4D, WHRN, TMC6, BCL2L1, DUSP2, DSP, NIBAN2, TPM3, ICOSLG, CXCL8, ACP2, DDIT4, INF2, GPR39, WDFY1, SLC2A3, YLPM1, HEY1, CSF2, C1QTNF1, VLDLR, NRARP, CDC42EP5, CP, PKP3, CAPN2, CYRIA, RTP4, CAMK2D, STING1, SESN2, CCN4, EDN1, ADAMTSL3, PTPRR, IKZF2, TRIM36, SLC6A14, CX3CL1, GLRB, CALD1, IFIH1, KIRREL1, CD109, PAPPA, GAS1, SERPINB13, PTGS2, STS, ELOVL4, NBPF3, EFNB2, AFAP1, ISG20, ALS2CL, ARC, ASNS, SORBS1, FAM168B, GYPC, NRXN3, IRS1, SLC12A7, VEZT, PLOD2, IL2RG, PCLO, TMEM117, FGFBP1, LIMA1, FER1L6, RASSF9, TPM2, AKAP12, COBLL1, PHGDH, CD9, DOCK5, MST1R, SLC8A1, FHL2, NRP1, PHTF2, LAMB3, IL1RN, STRN3, SLC7A2, LYN, SRGAP1, ITGB6, SIRT2, FAM135A, TULP2, KLF6, CAVIN1, TJP2, MAPRE3, LPXN, COXFA4L3, SPOCD1, ZNFX1, GNB4, OCEL1, VGF, MCUB, PFKL, CTNNBL1, RFX2, CD40, STARD5, RHOF, ADRB2, TAP1, RPS6KA4, PFKP, CHST8, CDKN1C, GADD45G, GSDMB, HSPA4L, SP6, VSNL1, PTPRK, ERO1A, AXL, KRT6B, PTGER4, ETS1, TRPC4AP, JAK2, MMP13, PLXNA2, ANKLE2, KLF7, DUSP7, PCP4L1, TRIM38, VAV1, PIK3AP1, FBLIM1, PARP12, ZNF185, PNPT1, CUEDC1, CLEC2B, SAPCD2, ASB2, STC1, MIB2, CD82, ANXA1, TMEM156, SLC16A14, ECPAS, GBP5, GALNT3, ITGB4, MAML2, SIDT1, FHL3, CLGN, XPNPEP1, ANXA3, RRBP1, CCNB1IP1, RAI14, LMO2, SAMD4A, IL36G, FGD2, PTGFRN, BNC1, XYLT1, SEMA7A, CXCL5, NDST1, MARVELD1, TNFRSF14, KLHL24, PIGR, ARHGEF2, GNG11, NAP1L2, PCDH7, S100A16, TPM4, PLAUR, LAP3, TNFAIP3, FRMD3, GALNT12, RDH10, FSTL3, CFI, COL8A1, PHACTR3, VEGFC, RNF145, CARMIL2, JADE2, ACOT9, SRC, SERPINB5, EPHB2, EGR2, GDPD5, SREBF1, MYLIP, HNRNPLL, CCN2, GCH1, ASAP2, ATP6V0E2, MDFI, MYL12A, ITGA4, CTDSP1, IL33, PRSS22, CSF1, SH2D5, MOV10, DESI2, COL6A3, TMEM45A, PYGL, TRIM29, HMGB3, NYAP2, KHDRBS3, TNFAIP8, IQGAP1, CDCP1, CHN1, RAP2B, FGF2, RYBP, TTLL11, ITGA2, ETS2, FNDC3B, EPS8L1, PDCD1LG2, EFR3B, DST, TANGO6, FAM222A, FAT2, MEX3B, NEFM, PLAU, CGN, MYD88, MACC1, GRM2, SERPINH1, ITGB8, CAPG, RAB40B, BAIAP3, FSTL1, ADAMTS9, MYC, GBP6, LPAR1, CAVIN2, ITPR3, WNT5A, SDC2, FCHO1, EML6, AP5B1, TNFAIP6, KLK10, IDO1, RPLP1, SAMHD1, ZNF618, PLXNA3, TNFAIP2, BST2, RABGGTA, CHL1, TMEM106A, TCIM, TRAM1, BRIP1, MAFB, RPS17, CCDC9B, FKBP5, ZBTB44, SPTLC2, CNNM4, ST3GAL5, ACTN1, NATD1, PLAT, CADM2, TRIM47, JMY, KLF4, SRPX2, CNN2, DHRS3, FLRT3, CH25H, KDR, MYO1F, BMF, DHRS9, TENM4, NFASC, KCTD13, NR4A1, CYP1A1, GKAP1, TNFSF10, MUC4, CSF3, CPT1C, HSF2, TRIB3, REEP6, IL6, SPATS2L, SUCLG2, SAA1, H4C8, SLC9A8, DIPK1B, GLRX, SLC16A3, ZXDB, ST6GALNAC1, PCDH19, ADAM8, IL7R, STAT6, MXD4, GALNT5, SKIC3, MCRIP1, ZNF710, AIM2, ATP2B4, SPINK5, PML, ATOH8, ALDH3A1, PCDH8, ZFP36L1, G0S2, SEMA3C, PGK1, NMI, BLID, PRKCD, PRSS23, HMGB2, ENDOD1, CD47, PCDH1, ADGRF1, SLC4A4, AFAP1L2, STXBP1, FLNB, IL15RA, BAK1, LGALS7, PLEKHA2, ZMYND8, OSR2, NDRG1, INPP4B, CLDN4, SERPING1, ADGRA3, TNS3, H4C5, TAF3, IDH2, SPTBN1, HMGA2, BTC, PARP14, CROT, PAQR7, ADTRP, ATP9A, CCL7, UBA6, STMN1, PPP4R1, CLTRN, ZCCHC12, BEX2, EFNA1, LAMA1, F3, FRMD6, H2BC13, TMCC2, SBNO2, OSBPL3, CXCR4, TPPP, RNF150, TSPAN12, HEG1, GPR87, NECTIN2, SH3PXD2A, TBL1XR1, IL22RA1, SLC16A4, KCNK6, PDZD2, TNS1, SYT12, TMCC3, USP15, KIAA1217, NGFR, ID4, GJB2, GADD45B, ASS1, CBX4, UAP1, MEAK7, HSPA12A, ARHGAP25, PARP3, SPDEF, CYP2J2, EVA1C, SFN, CCL2, HK2, NEURL3, NABP1, DCXR, CDK18, ADCY7, ADH5, GSDMC, TMEM171, PDLIM1, DDR2, CCL5, TNFRSF21, KYNU, IL1A, B3GNT7, SOCS7, VAMP5, FGF18, ANGPTL4, TOR1B, ADSS2, ABCC5, PTTG1, ACOT7, EHF, RHBDF2, PYCARD, RGS16, PLSCR1, GNA15, IFI16, AP3B2, TRAF1, SMAD3, MRPL41, MLF1, LPCAT4, SEMA3A, CAP1, DHRS7, SLC25A25, ADAM28, PSMA4, KCNV1, NUPR1, RET, EIPR1, TXNIP, MFAP3L, BCL3, CCR3, FGD6, SLITRK6, MAPRE2, GIMAP2, WNT10A, HNF4G, MISP, DGKA, CXCL1, MAP1LC3B2, H1-2, TGM2, MYO1B, STOM, GBP3, FZD7, RIN2, EPSTI1, MALL, SCIN, NCCRP1, PRADC1, DENND1B, DOCK7, FSIP2, PGM1, CDH6, ITGA6, HBA1, CTSO, TEAD2, LRIG3, RIGI, RAB25, OLR1, TGFA, KPNA7, RAB27B, CARD11, ARHGEF40, RIMS2, ATP12A, FAM13A, SYNPO, HHEX, PARP8, TTC39B, DUSP15, AHNAK2, XPR1, ULK1, RASD1, ST14, EEIG2, SH3KBP1, KRTAP2-3, PDRG1, TMTC1, DSC2, ZBP1, NECTIN1, AMIGO2, KRT5, GNG2, CAPN1, CHRNA7, CDK2AP1, PRPH, CNDP2, INA, SYP, MAOA, FOSL2, AK4, LDLR, ADPRS, NYNRIN, INHBA, SMS, PEG10, NRG4, PHLDA1, TRIM31, TMPRSS4, ANXA8L1, STARD4, RRM2, RAPGEF5, NUP205, PPP1R3B, EMP1, UBA7, OSBPL6, BATF2, FMO2, HDAC9, ZNF385B, CTSS, INAVA, TLR2, CLDN1, MME, EIF4E3, TMEM40, FLII, SEMA4B, IRAK3, GBE1, CKAP4, ARHGEF28, SACK1A, TIPARP, B3GNT3, CD38, DDX60L, AGTRAP, ITGA5, ATP10A, ADGRF5, GAD1, RBMS1, OPTN, DARS1, NT5E, NAP1L3, ARAP2, MUC15, ATP10B, ANXA11, PEAK3, SORBS3, UNC13D, CD2AP, ECT2, ANXA2, PPARGC1A, GREM1, TGFB1I1, P2RY6, MYOF, ACP5, IL4R, PCDH10, RFTN1, ELOVL6, LMO3, PLAC8, ANXA4, STAT2, LRRC8A, MYADM, DYNC1I2, PLD2, CAPN5, YPEL4, PKP1, C1orf116, EGFR, SGPP2, SOX4, SCEL, TICAM1, VTCN1, IFI35, CORO1A, BCAR3, KRT23, LDHA, DLX2, CDH1, FOS, PGAM1, STAT5A, IKBKE, FYB1, TTC9, LIPG, OXSR1, MET, DIP2B, DNAH11, FERMT1, NBN, PNLIPRP3, TM4SF1, ZNF703, SMARCA1, MARCKS, PHLDA3, CCL20, CXCL14, ELOVL7, CYP1B1, SLC25A19, TRIM32, NRIP1, TNIP3, UNC93B1, VSTM2L, THBS2, NR4A2, TBC1D2, CDON, DCBLD2, TENT2, TSKU, SLC18B1, KDM7A, ENO1, TENT5C, ANKRD45, PSAT1, CYP24A1, BEX5, SDC1, DSG3, RPS6KL1, IL24, IL1B, CLU, B4GALT1, RCAN1, SOD2, RHOV, ODF2L, GPD2, MX2, SIPA1L2, TMEM38B, CTSC, RASSF2, ALDH1A3, ARNT2, TOP1MT, STYK1, CXCL16, PLS3, ADAM17, ZNF467, NTN4, FAM43A, GMPR, FBXO6, ZBTB18, COL17A1, DAB2IP, NKAIN1, CACTIN, KRT6A, OSMR, FGFRL1, NUB1, CASP4, BLZF1, CARMIL1, RNF213, LIPH, XDH, WARS1, CCND1, CFLAR, MYCBPAP, SLAMF7, LCA5L, CHCHD7, ANGPT1, NEDD1, SSH1, ODC1, SOCS2, MYBL1, GJA1, IL1R1, KIFC2, PLAAT4, MSN, STK10, MAFA
Column: 41598_2018_33605_MOESM1_ESM.xlsx-HD_vs_HA-GeneID
Caption: value < 0.05, ≥2-fold change following H5N1 infection (ND vs. HD) (Fig. 1A; Table **S1**)  Table S1

Paper: PMC6195505 (part 3 of 3)
